Paper: PMC11947739
Gene lists read by software from the paper's tables and supplementary files (Rummagene). Names were converted to human gene symbols, whatever the organism studied; row order is not kept.

Column: TRC2-11-e70073-s002.docx-1-Table_S1_MW073_Substrate_Status_for_P450s_CYP_Related_to_Drug-Drug_Interaction_Risk
Genes (11): CYP4F2, CYP2C9, CYP2A6, CYP2J2, CYP3A4, CYP2B6, CYP2C8, CYP2D6, CYP1A2, CYP2E1, CYP2C19
